Paper: PMC11336098 (part 1 of 7)
Gene lists read by software from the paper's tables and supplementary files (Rummagene). Names were converted to human gene symbols, whatever the organism studied; row order is not kept.

Column: 41598_2024_Article_70235.nxml-Table_1-Gene_symbol
Genes (7): AKAP5, FANCG, HUWE1, REV3L, RNPC3, RYR2, ZDHHC5

Column: 41598_2024_Article_70235.nxml-Table_2-Gene_symbol
Genes (9): B3GNT4, CDH11, GLCE, KHSRP, LRP1B, PHC3, RPL6, TMEM51, WDR11

Column: 41598_2024_Article_70235.nxml-Table_3-Gene_symbol
Genes (8): CFAP52, HSPG2, KHSRP, PTPRM, RPL15, RPL6, SUMO1, TMEM51

Column: 41598_2024_Article_70235.nxml-Table_4-Growing
Genes (7): COL1A1, HSPG2, KATNIP, MACIR, SERPINE2, SLC23A1, VCAN

Column: 41598_2024_Article_70235.nxml-Table_4-Dominant
Genes (6): COL1A1, HSPG2, MACIR, SERPINE2, SLC23A1, VCAN

Column: 41598_2024_Article_70235.nxml-Table_4-Pre-ovulatory
Genes (6): COL1A1, KATNIP, MACIR, SERPINE2, SLC23A1, VCAN

Column: 41598_2024_70235_MOESM1_ESM.pdf-0-Gene_Name
Genes (35): AASS, ABCF2, ACTR3B, ADAM22, ADCK2, ADCY1, AEBP1, AFP, AGAP3, AGK, AHR, AHRR, AKAP5, AKAP9, AKR1B1, ANAPC4, ANKIB1, ANKMY2, ANLN, AOAH, AQP1, ARF5, ARL4A, ARMC10, ARSB, ASB15, ASB4, ASCC1, ASIC3, ASNS, AVL9, HIBADH, HTR5A, NT5C3A, SLC4A2

Column: 41598_2024_70235_MOESM1_ESM.pdf-1-B3GNT5
Genes (24): AGBL3, AOPEP, BBS9, BCAP29, BLVRA, BNC2, BPGM, BRAF, C1GALT1, CACNA2D1, CADPS2, CALD1, CALU, CAPRIN2, CAPZA2, CASD1, CASP2, CAV2, CBLL1, CBX3, CYREN, SAMTOR, SPMIP4, STMP1

Column: 41598_2024_70235_MOESM1_ESM.pdf-2-CCDC136
Genes (26): CCDC126, CCDC146, CCDC71L, CCM2, CD36, CD3G, CDCA7L, CDK6, CEP41, CFAP69, CFTR, CHN2, CHPF2, CMC2, CNOT4, CNTLN, CNTNAP2, COA1, COBL, COG5, COL1A2, COL4A6, COPG2, CPED1, CPVL, NCAPG2

Column: 41598_2024_70235_MOESM1_ESM.pdf-3-CPVL
Genes (29): CREB3L2, CREB5, CREBBP, CRHR2, CSF2, CTTNBP2, CUL1, CYREN, DBF4, DBNL, DDC, DDX56, DENND2A, DGKH, DIAPH3, DLD, DLX5, DMTF1, DNAAF9, DNAJB6, DNAJB9, DNAJC2, DOCK4, DPY19L1, DYNC1I1, DYNC2I1, POLD2, POLM, RIGI

Column: 41598_2024_70235_MOESM1_ESM.pdf-4-DPY19L1
Genes (33): DUS4L, DUSP16, EEPD1, EFCAB10, EGFR, EHF, ELAPOR2, ELMO1, ENHO, EPDR1, EPHA1, EPHB6, ESYT2, ETV1, EXOC3L4, EXOC4, EZH2, FAM133B, FAM185A, FAM221A, FAM3C, FASTKD4, FCER2, FERD3L, FGL2, FIGNL1, FKBP9, FLNC, FOCAD, FOXP2, FREM1, GARIN1A, HYCC1

Column: 41598_2024_70235_MOESM1_ESM.pdf-5-GALNT11
Genes (30): GALNT7, GARS1, GATD1, GCC1, GGCT, GHSR, GLCCI1, GLI3, GNAI1, GNG11, GPNMB, GPR22, GRB10, GRM3, GRM8, GSAP, GSDME, GTF2IRD2B, H2AZ2, H2BK1, HAUS6, HBP1, HDAC9, HECW1, HERPUD2, HEY1, HGF, HIPK2, HMBOX1, HNRNPA2B1

Column: 41598_2024_70235_MOESM1_ESM.pdf-6-HNRNPA2B1
Genes (26): CRPPA, HNRNPA2B1, HSP90AB1, HTR5A, HUS1, HYCC1, ICA1, ICE2, IFNA2, IFRD1, IFT56, IGFBP1, ILDR2, IMPDH1, ING3, INHBA, INPP4A, INSIG1, IRF5, ISCA1, ITGB8, IZUMO3, JAZF1, KBTBD2, KCND2, KIAA1549

Column: 41598_2024_70235_MOESM1_ESM.pdf-7-KCNH2
Genes (20): KCNH2, KCNQ1, KCP, KDM7A, KIF24, KIRREL3, KLF14, KLHDC10, KLHL7, KLRG2, KMT2C, KMT2E, KRABD3, KRIT1, LAMB1, LAMB4, LDB3, LIPK, LMBR1, LRFN2

Column: 41598_2024_70235_MOESM1_ESM.pdf-8-LRGUK
Genes (25): ABCB1, ABCC1, LRGUK, LRRD1, LRRN3, LSM5, LSM8, MACC1, MALSU1, MAS1, MDFIC, MEST, MIOS, MKLN1, MLLT3, MPDZ, MTAP, MTPN, MTURN, MYD88, MYO1G, NAMPT, NAPEPLD, NCAPG2, PMPCB

Column: 41598_2024_70235_MOESM1_ESM.pdf-14-NRF1
Genes (25): NRF1, NSUN6, NT5C3A, NUB1, NUDCD3, NUP205, NUP42, NXPH1, OPN1SW, OR2A1, OR2A7, OR6V1, OSBPL3, PAXIP1, PCLO, PDE1C, PDGFRA, PDIA4, PDK4, PEG10, PEX1, PGAM2, PGAP6, PHF14, PHTF2

Column: 41598_2024_70235_MOESM1_ESM.pdf-15-PKD1L1
Genes (24): PLEKHA8, PLXDC2, PLXNA4, PNPLA8, PODXL, PON1, PON2, PON3, POT1, PRKAG2, PRPS1, PRPS2, PRR9, PRRT4, PSMD6, PTN, PTPN12, PURB, PUS7, PYGL, RAD50, RALA, RBM28, RBM33

Column: 41598_2024_70235_MOESM1_ESM.pdf-16-RBM33
Genes (22): MRPL32, MRPS33, POLR1F, RBM48, RELN, REPIN1, RINT1, RNF32, RP9, RPL23A, RPL7, RPUSD4, RUNDC3B, SAMD9, SAMD9L, SAMTOR, SCIN, SEC61G, SLC23A2, SLC26A3, SLC26A4, SLC26A5

Column: 41598_2024_70235_MOESM1_ESM.pdf-17-SCRN1
Genes (23): SCRN1, SDHAF3, SEM1, SEPTIN7, SFRP4, SGCE, SKA1, SKAP2, SLC23A1, SLC37A3, SMO, SND1, SNX10, SNX13, SP4, SPATA31D1, SPIN1, SPRING1, SRPK2, SRRM2, ST7, STEAP1, STK17A

Column: 41598_2024_70235_MOESM1_ESM.pdf-18-STEAP2
Genes (23): STARD3NL, STRA8, SUGCT, SVOPL, TAC1, TAPT1, TAS2R5, TAX1BP1, TCAF2, TES, TEX47, TFPI2, THAP5, THOC7, THSD7A, TJP2, TM6SF1, TMED4, TMEM168, TMEM209, TMEM89, TRIM24, TTN

Column: 41598_2024_70235_MOESM1_ESM.pdf-19-TMUB1
Genes (29): ATP6V0A4, ATP6V1F, DYNC2I1, POLR1F, TNPO3, TNS3, TOMM7, TOMM70, TPK1, TPST2, TRA2A, TRIL, TTC16, TTLL2, TWIST1, UBE2H, UBE3C, UBN2, UPP1, URGCP, USP18, VOPP1, VPS41, VPS50, VRK2, WASHC1, WASL, WDR86, WDR91

Column: 41598_2024_70235_MOESM1_ESM.pdf-20-WDR91
Genes (27): WDR91, WEE2, WIPF3, YAE1, YKT6, ZC3HAV1, ZC3HAV1L, ZMIZ1, ZMIZ2, ZNF212, ZNF277, ZNF282, ZNF383, ZNF391, ZNF398, ZNF425, ZNF510, ZNF709, ZNF746, ZNF775, ZNF777, ZNF783, ZNF786, ZNF800, ZNF862, ZNRF2, ZYX

Column: 41598_2024_70235_MOESM1_ESM.pdf-21-ABCC4
Genes (30): ABHD13, ADHFE1, ADPRHL1, AKAP11, ALG11, ALG5, ALOX5AP, ANKRD10, ARGLU1, ARHGEF7, ARL11, ATP11A, ATP4B, ATP7B, ATP8A2, B3GLCT, B3GNT5, BIVM, BORA, BRCA2, CAB39L, CARS2, CBY2, CCDC122, CCDC169, CCDC180, CCR4, CDADC1, CDC16, LRTM3

Column: 41598_2024_70235_MOESM1_ESM.pdf-22-CDK8
Genes (27): CDK8, CKAP2, CLDN10, CLN5, CLYBL, CNMD, COG3, COG6, COL4A1, COL4A2, CPAP, CRYL1, CTAGE9, CUL4A, DACH1, DCUN1D2, DIAPH3, DNAJC15, DNAJC3, DOCK9, DYNC1H1, DZIP1, EBPL, EEF1AKMT1, EFNB2, LIG4, UBQLN2

Column: 41598_2024_70235_MOESM1_ESM.pdf-23-ENOX1
Genes (24): EPG5, EPSTI1, ERCC5, ESD, FAM216B, FARP1, FBXL3, FLT3, FMNL1, FNDC3A, FOXO1, FREM2, FRY, GALNT7, GAS6, GPC5, GRK1, GRTP1, GTF3A, GYPA, NALF1, PTPRC, SLC37A4, TUBGCP3

Column: 41598_2024_70235_MOESM1_ESM.pdf-24-HS6ST3
Genes (23): ACOD1, HDAC6, HMGB1, HS6ST3, HSF2, HSPH1, IFT88, IL17D, ING1, INTS6, IPO5, IRS2, ITGBL1, ITM2B, KATNAL1, KBTBD6, KBTBD7, KCNQ1, KCNRG, KCTD4, KPNA3, MTIF3, RUBCNL

Column: 41598_2024_70235_MOESM1_ESM.pdf-25-KIAA0226L
Genes (28): ABCC4, KLF12, KLF5, LACC1, LAMP1, LATS2, LCP1, LMO7, LNX2, LPAR6, LPIN2, LRCH1, LRRC32, LRRC63, MALT1, MCF2L, MED4, MEDAG, METTL21C, MICU2, MPHOSPH8, MRPS31, MS4A7, MTIF3, MTMR6, MTUS2, PTPRC, SLC25A30

Column: 41598_2024_70235_MOESM1_ESM.pdf-30-PAX9
Genes (25): PCCA, PCDH17, PDS5B, PDX1, PEX3, PHF11, PIBF1, PLEKHA2, PLPP5, POGLUT2, POLR1D, POMP, POSTN, POU4F1, PROSER1, PROZ, PSPC1, RAB20, RAP2A, RASA3, RB1, RBM26, RBP2, RCBTB1, RCBTB2

Column: 41598_2024_70235_MOESM1_ESM.pdf-31-RCBTB2
Genes (26): DIS3, MTRF1, POLR1D, RFC3, RFXAP, RIPOR3, RNASEH2B, RNF17, RNF6, RPL21, RPL23A, RPL7A, RUBCNL, SACS, SAP18, SDR42E1, SERPINE3, SETDB2, SHISA2, SKA3, SLAIN1, SLC28A3, SLC46A3, SLC7A2, SUGT1, UPF3A

Column: 41598_2024_70235_MOESM1_ESM.pdf-32-SLC25A15
Genes (25): CARS2, GTF3A, SLC25A15, SLC25A30, SLC46A3, SLC7A1, SLITRK1, SMAD9, SOX1, SPART, SPATA13, SPRYD7, ST6GALNAC5, STARD13, STK24, STK31, SUCLA2, TAF1D, TBCB, TDRD3, TEN1, TEX29, TEX30, TFDP1, TPT1

Column: 41598_2024_70235_MOESM1_ESM.pdf-33-TGDS
Genes (25): DCT, SLC9D1, THSD1, TMCC3, TMTC4, TNFSF13B, TPP2, TPT1, TPTE2, TRIM13, TRPC4, TSC22D1, UBAC2, UBL3, UBOX5, UCHL3, UFM1, UGGT2, UPF3A, USPL1, VPS36, VWA8, WASF3, WBP4, WDFY2

Column: 41598_2024_70235_MOESM1_ESM.pdf-34-WDFY2
Genes (21): AAK1, ABCA13, ABCG8, ABHD1, ACP1, ACYP2, ADAM17, NT5C1B, WDFY2, XKR4, XPO4, XRCC3, YJU2, YWHAQ, ZAR1L, ZC3H13, ZDHHC20, ZIC2, ZIC5, ZMYM2, ZMYM5

Column: 41598_2024_70235_MOESM1_ESM.pdf-35-ADAM17
Genes (23): ACTR2, ADAM17, ADGRE1, ADGRF3, AFTPH, AGBL5, AHSA1, ALMS1, ANKRD53, ANTXR1, ANXA4, AOC1, APLF, ARHGEF33, ASAP2, ASB3, ASPH, ASPRV1, ASXL2, ATAD2B, ATG2A, ATRAID, KIDINS220

Column: 41598_2024_70235_MOESM1_ESM.pdf-36-ATL2
Genes (22): AGBL5, ATL2, ATPAF1, AUP1, B3GNT2, BABAM2, BCL11A, BIRC6, BOLA3, BRCC3, C1D, C2orf81, CA5B, CAD, CALM2, CAPG, CAPN14, CASP4, CCDC121, CCDC142, CDC42EP3, PPP3R1

Column: 41598_2024_70235_MOESM1_ESM.pdf-37-CCDC85A
Genes (26): CAMKMT, CCDC121, CCDC88A, CCL26, CCT4, CDC42EP3, CDKL4, CEBPZ, CENPA, CENPO, CEP68, CFAP36, CGREF1, CHAC2, CHCHD5, CHMP3, CHRNA3, CLHC1, CLIP4, CLOCK, CMPK2, COL6A5, COLEC11, COMMD1, HSPE1, POMC

Column: 41598_2024_70235_MOESM1_ESM.pdf-38-COX7R
Genes (24): CPSF3, CRIM1, CRIPT, CTNNA2, CTPS2, CYP1B1, CYP26B1, CYS1, DCTN1, DDX1, DFFA, DGUOK, DHX57, DNAAF10, DNAJC27, DNMT3A, DOK1, DPF3, DPY30, DPYSL5, DYNC2LI1, MT-CYB, ODC1, POLE4

Column: 41598_2024_70235_MOESM1_ESM.pdf-39-DPYSL5
Genes (20): DQX1, DRC1, DTNB, DUSP11, DYSF, E2F6, EFR3B, EHBP1, EHD3, EIF2AK2, EIF2AK3, EIF2B4, EIPR1, ELMOD3, EMILIN1, EML4, EML6, GFM1, HADHA, HADHB

Column: 41598_2024_70235_MOESM1_ESM.pdf-40-EML4
Genes (26): EFEMP1, EML4, EML6, EPAS1, EPCAM, ERLEC1, ETAA1, EVA1A, EXOC6B, FABP1, FAM151B, FAM161A, FAM228B, FANCL, FBXO11, FBXO41, FBXO48, FEZ2, FMO4, FNDC4, FOSL2, LRATD1, SELENOI, TENT5A, TIMCC, TSLIG3A

Column: 41598_2024_70235_MOESM1_ESM.pdf-41-FOXN2
Genes (21): CCDC88A, FOXN2, FSHR, GABRB1, GALM, GALNT7, GAREM2, GCFC2, GCKR, GDF7, GEMIN6, GEN1, GFPT1, GIPC2, GMCL1, GPATCH11, GPN1, GPR75, GREB1, GRHL1, GTF2A1L

Column: 41598_2024_70235_MOESM1_ESM.pdf-42-GTF3C2
Genes (19): GTF3C2, HEATR5B, HK2, HMX3, HNRNPLL, HPCAL1, HS1BP3, HSPA8, HTR1E, HTRA2, IAH1, ID2, IFT172, IKBKG, INO80B, ITGA3, ITGB1BP1, ITIH6, ITSN2

Column: 41598_2024_70235_MOESM1_ESM.pdf-43-ITSN2
Genes (20): KCMF1, KCNG3, KCNJ4, KCNK3, KDM3A, KHK, KIDINS220, KIF3C, KLF11, KRCC1, LBH, LBX2, LCLAT1, LDAH, LGALSL, LHCGR, LIPM, PRKCE, PRKD3, SANBR

Column: 41598_2024_70235_MOESM1_ESM.pdf-44-LOC111770601
Genes (21): IMMT, LOXL3, LPIN1, LRP4, LRPPRC, LRRTM1, LTBP1, MAP4K3, MAPRE3, MAT2A, MBOAT2, MCFD2, MDFIC, MEIS1, MEMO1, MGAT5, MICB, MKRN3, MOB1A, MOGS, MPV17

Column: 41598_2024_70235_MOESM1_ESM.pdf-45-MRPL35
Genes (20): MRPL35, MSH2, MSH6, MTA3, MTERF1, MTHFD2, MTIF2, MXD1, MYCN, MYOF, MYT1L, NAGK, NBAS, NCOA1, NFU1, NHS, NIPSNAP2, NLRC4, NOL10, TACR1

Column: 41598_2024_70235_MOESM1_ESM.pdf-51-NOTHING
Genes (23): NRBP1, NRXN1, NTSR2, NUDT15, ODC1, OR10G3, OST4, OTX1, OXER1, P2RY8, PAIP2B, PALB2, PAPOLG, PCARE, PCBP1, PCGF1, PCYOX1, PCYT1B, PDIA6, PELI1, PELI3, PEX13, PRADC1

Column: 41598_2024_70235_MOESM1_ESM.pdf-52-PGBP
Genes (21): PIGF, PKD2, PKDCC, PLA1A, PLCB3, PLEK, PLEKHH2, PNPT1, POFUT1, POLR1A, PPM1B, PPP1CB, PPP1R21, PPP4R3B, PRADC1, PREB, PREPL, PRKCE, PRKD3, PRR13, PSME4

Column: 41598_2024_70235_MOESM1_ESM.pdf-53-PSME4
Genes (28): MRPL19, MRPL32, MRPL53, PTCD3, PUM2, PUS10, PXDN, QPCT, RAB10, RAB11FIP5, RAB1A, RBKS, RBX1, RDH11, RDH14, REEP1, RETSAT, RHOB, RHOQ, RMDN2, RMND5A, RNASEH1, RNF181, RPL10, RPL21, RPL36, RRM2, SFTPB

Column: 41598_2024_70235_MOESM1_ESM.pdf-54-RNF103
Genes (28): RNF103, RNF181, RNH1, ROCK2, RPIA, RPL32, RPS27A, RPS7, RRM2, RRP1, RSAD2, RTN4, SBSPON, SCN8A, SDC1, SELENOI, SEMA4F, SERTAD2, SF3B6, SFXN5, SH2D6, SLC1A4, SLC30A6, SLC35F6, SLC5A6, SNRPG, ST3GAL5, ST6GALNAC2

Column: 41598_2024_70235_MOESM1_ESM.pdf-55-SLC35F6
Genes (25): IFT80, SLC4A5, SLC5A6, SLC66A3, SLC8A1, SMARCC2, SMC6, SMYD1, SMYD5, SNRNP27, SNTG2, SNX17, SOCS5, SOS1, SOX11, SPART, SPAST, SPDYA, SPRED2, SPTBN1, SRBD1, SRSF7, STAMBP, STON1, SUPT7L

Column: 41598_2024_70235_MOESM1_ESM.pdf-56-STPG4
Genes (22): CCT4, GTF3C2, STRN, SUCLG1, SUPT7L, TAF1B, TAX1BP1, TCF23, TET3, TEX261, THADA, THNSL2, THOC2, TIA1, TLR10, TLX2, TMEM150A, TMEM17, TMEM178A, TMEM18, TRABD2A, ZFP36L2

Column: 41598_2024_70235_MOESM1_ESM.pdf-57-TMSB10
Genes (26): ATP6V1C2, EIPR1, GGCX, TEX261, TPRKB, TRAPPC12, TRIB2, TRMT61B, TTC27, TTC31, TTC39B, TTC7A, UBXN2A, UGP2, USP34, USP39, UTP20, VAMP5, VAMP8, VPS54, VRK2, WBP1, WDCP, WDR35, WDR43, WDR54

Column: 41598_2024_70235_MOESM1_ESM.pdf-58-DNAAF10
Genes (32): ABCE1, ABHD18, ADAM20, ADAM29, ADGRE1, ADRA1A, AGBL2, AK8, ALPK1, ALPK2, ANAPC10, ANK2, ANKAR, ANKRD50, ANO5, DNAAF10, ENPEP, PPP2R2A, PRMT9, SLC30A3, SLC30A6, XDH, XPO1, YIPF4, YPEL5, YWHAQ, ZFP36L2, ZNF157, ZNF512, ZNF513, ZNF621, ZNF638

Column: 41598_2024_70235_MOESM1_ESM.pdf-59-ANXA5
Genes (25): ANAPC10, AP1AR, APELA, ARFIP1, ARHGAP10, ARHGEF11, ARMH2, ARSJ, ASPH, ATR, BBS7, BIN3, BMP1, BNIP3L, BTN3A3, C1RL, CAMK2D, CASP6, CBR4, CCAR2, CCDC25, CCNA2, ETNPPL, HPF1, TYRP1

Column: 41598_2024_70235_MOESM1_ESM.pdf-60-CDCA2
Genes (27): CDCA2, CEP295, CEP44, CFI, CHMP7, CLCN3, CLEC7A, CLGN, CLU, COL25A1, CTSB, CTSO, CXXC4, CYP2U1, DCAF16, DCLK2, DDX60, DDX60L, DGKQ, DKK2, DMTN, DOCK5, DOK2, DPYSL2, EDNRA, EGF, EGR3

Column: 41598_2024_70235_MOESM1_ESM.pdf-61-EIF5
Genes (24): ELF2, ELMOD2, ELOVL6, ELP3, ENO1, ENTPD4, EPHX2, ESCO2, ETFDH, EXOSC9, EXTL3, EYA3, FABP2, FAM193B, FAM241A, FAT4, FBXO8, FBXW7, FGF17, FGF2, FHIP2B, GASK1B, PTK2B, SINHCAF

Column: 41598_2024_70235_MOESM1_ESM.pdf-62-FGF2
Genes (24): FHDC1, FNIP2, FRAT1, FSTL5, FZD3, G6PD, GAB1, GALNT7, GAR1, GASK1B, GATA4, GATB, GLRA3, GLRB, GSTCD, GUCY1A1, GUCY1B1, GYPA, HADH, HDHD5, HERPUD1, HMBOX1, HMGB2, MGARP

Column: 41598_2024_70235_MOESM1_ESM.pdf-63-MGARP
Genes (20): BLTP1, CAMK2D, IFNB1, IMPA2, INTS12, INTS9, INTU, IREB2, ITIH6, JADE1, JMJD1C, KCTD9, KIF13B, KIF26B, KLHL2, LARP1B, LARP7, LEF1, LGI3, LOXL2

Column: 41598_2024_70235_MOESM1_ESM.pdf-64-LRAT
Genes (25): LRBA, LRIT3, LSM6, LY75, LZTS1, MAD2L1, MAML3, MAP9, MARS2, MBD1, MCCC2, METTL14, MFSD8, MGARP, MGST2, MIOS, MMAA, MND1, MSMO1, MSRA, MTMR9, NAA15, NAF1, NR3C2, SLC25A37

Column: 41598_2024_70235_MOESM1_ESM.pdf-70-NOTHING
Genes (9): NPNT, NPY5R, NRBP1, NUDT18, NUDT6, OBSCN, OSTC, OTUD4, PABPC1

Column: 41598_2024_70235_MOESM1_ESM.pdf-71-PABPC4L
Genes (30): HPGD, PABPC4L, PALLD, PAPSS1, PAQR8, PCDH10, PCDH15, PCDH18, PCDHA3, PDE5A, PDGFC, PDLIM2, PDS5A, PEBP4, PGRMC2, PINX1, PITX2, PIWIL2, PLK4, PLRG1, PNOC, POLR3D, PPA2, PPID, PPIG, PPP2R2A, PPP3CC, PRDM5, PRMT9, PRSS55

Column: 41598_2024_70235_MOESM1_ESM.pdf-72-PRSS12
Genes (25): ARHGAP10, PTK2B, QRFPR, R3HCC1, RAB33B, RABGAP1L, RAPGEF2, RBM46, REELD1, REEP4, RHOBTB2, RNF150, RPL34, RPS3A, RRH, SCARA3, SCLT1, SCOC, SCRG1, SDR42E1, SEC24B, SEC24D, SLC39A14, WASF3, ZNF592

Column: 41598_2024_70235_MOESM1_ESM.pdf-73-SEC24D
Genes (25): AFG2A, NUGGC, SEC24D, SETD7, SFRP2, SH3D19, SH3RF1, SLC10A7, SMAD1, SMARCA5, SNPH, SORBS3, SOX7, SPDYA, SPRY1, STC1, STYK1, SYNPO2, SYT5, TAF1L, TAF8, TBC1D9, TBCK, TDO2, TMEM131L

Column: 41598_2024_70235_MOESM1_ESM.pdf-74-TBL1XR1
Genes (21): ATP6V1B2, PBK, SLC7A11, SORBS3, TET2, TIFA, TIGD4, TKTL2, TLR2, TMA16, TMED5, TMEM184C, TMEM192, TNFRSF10A, TNFRSF10B, TNIP3, TOP2B, TRAM1L1, USP38, USP53, XPO7

Column: 41598_2024_70235_MOESM1_ESM.pdf-75-ZC3HAV1
Genes (26): AARS2, ABCC10, ABCF1, ABHD16A, ABT1, ACOD1, ACOT13, ACVR1B, ADCY10, ADGRB3, ADGRF4, AGPAT1, ALDH5A1, ANKAR, ANKS1A, AOC1, APOM, NOAZFP, PPP2R5D, TFAP2A, ZC3HAV1, ZGRF1, ZNF343, ZNF395, ZNF570, ZNF827

Column: 41598_2024_70235_MOESM1_ESM.pdf-76-ABCA4
Genes (21): ATAT1, ATF6B, ATP6V1G2, ATXN1, B3GALT4, B3GAT2, BAG2, BAG6, BAK1, BCCIP, BEND6, BICRAL, BLOC1S5, BLTP3A, BMP5, BNIP5, BPHL, BRD2, BRPF3, BTN1A1, BTN3A3

Column: 41598_2024_70235_MOESM1_ESM.pdf-77-BTBD9
Genes (17): BTN1A1, BYSL, CA5A, CAGE1, CAP2, CARMIL1, CBY3, CCDC167, CCHCR1, CCND3, CD2AP, CD83, CDC5L, CDKAL1, MPIG6B, MRPS18B, NEDD9

Column: 41598_2024_70235_MOESM1_ESM.pdf-78-CDKAL1
Genes (19): C4A, CDKN1A, CDYL, CENPQ, CERS2, CFB, CILK1, CLIC1, CLIC5, CMTR1, CNPY3, CNTNAP4, COL1A2, COL21A1, CRIP3, CSNK2B, CUL7, CYP39A1, SLC44A4

Column: 41598_2024_70235_MOESM1_ESM.pdf-79-CUL7
Genes (20): CUL7, CUL9, CUTA, DAAM2, DAXX, DCDC2, DDAH2, DDR1, DDX39B, DEF6, DEK, DHX16, DLK2, DNPH1, DRC5, DSP, DST, DTNBP1, DUSP22, HSD17B8

Column: 41598_2024_70235_MOESM1_ESM.pdf-80-DXO
Genes (27): ABRAXAS2, DNAH8, DST, DXO, E2F3, ECI2, EDN1, EEF1E1, EFHC1, EHMT2, EIF4E3, ELOVL5, ENPP4, ENPP5, ETAA1, ETNPPL, ETV7, EVI5, EXO5, EXOC2, EYS, FAM135A, FAM217A, FAM8A1, FANCE, FBXO9, FGD2

Column: 41598_2024_70235_MOESM1_ESM.pdf-81-FGD3
Genes (19): FKBP5, FKBPL, FLOT1, FOXC1, FOXP4, FOXQ1, FRS3, GABBR1, GCLC, GCNT2, GFOD1, GMDS, GMNN, GMPR, GNL1, GNMT, GPANK1, GSTA1, GSTA4

Column: 41598_2024_70235_MOESM1_ESM.pdf-82-GSTA4
Genes (14): GSTA4, GTF2H4, GTPBP2, GTSF1, GYPA, H1-2, H1-4, H1-5, H1-6, H2AC11, H2AC4, H2AC7, HM13, HSPB8

Column: 41598_2024_70235_MOESM1_ESM.pdf-83-H2B1A
Genes (9): H2BC14, H2BC21, H3C1, H4C1, H4C6, HDGF, HFE, HIVEP1, HLA-A

Column: 41598_2024_70235_MOESM1_ESM.pdf-84-HLA-B
Genes (23): CRPPA, HLA-A, HLA-B, HLA-C, HLA-DQA2, HLA-DRB1, HMGA1, HMGN4, HSD17B8, HSP90AB1, ID4, IER3, IL18RAP, IL38, ILRUN, IMP4, IP6K3, ITPR3, JARID2, KIAA0319, NFKBIE, NFKBIL1, SERPINB1

Column: 41598_2024_70235_MOESM1_ESM.pdf-85-KIAA1586
Genes (18): CARMIL1, KCNH5, KCNK5, KCTD20, KDM1B, KIAA1586, KIF13A, KIFC1, KLC4, KLHDC3, L3MBTL4, LEMD2, LGSN, LHFPL5, LHX9, LMBRD1, LRFN2, LRRC1

Column: 41598_2024_70235_MOESM1_ESM.pdf-86-LSM2
Genes (27): ABCC10, EEF1E1, LEMD3, LST1, LTA, LUZP1, LY6G5C, LYRM4, MAD2L1BP, MALT1, MAPK13, MAPK14, MAPK6, MBOAT1, MCM3, MDC1, MDFI, MEA1, MEGF8, MICB, MKRN1, MLIP, MMUT, MOCS1, MOG, MRPL14, MRPL2

Column: 41598_2024_70235_MOESM1_ESM.pdf-91-NOTHING
Genes (5): NRM, NSMCE3, NTRK3, NUDT3, NUP153

Column: 41598_2024_70235_MOESM1_ESM.pdf-92-NUDT3
Genes (16): NUMB, NWD1, OARD1, OGFRL1, OMA1, OR2B11, OR2B8, OR2G6, OR2W1, PAK1IP1, PAQR8, PBX2, PCMT1, PEX3, PEX6, PFDN6

Column: 41598_2024_70235_MOESM1_ESM.pdf-93-PFDN6
Genes (17): PGAM5, PGBD1, PGK2, PHF1, PHF3, PI16, PIM1, PKHD1, PLA2G7, POLH, POLI, POLR1C, POU5F1, PPARD, PPIL1, PPP1R10, PPP1R3G

Column: 41598_2024_70235_MOESM1_ESM.pdf-94-PPP1R10
Genes (21): NQO2, PPP1R10, PPP1R11, PPP1R18, PPT2, PRL, PRP4K, PRPH2, PRR3, PRRC2A, PSMB8, PSMD4, PSMG4, PTCHD4, PTCRA, PTK7, PTP4A1, PXDC1, PXT1, RAB23, RNF144B

Column: 41598_2024_70235_MOESM1_ESM.pdf-95-RAB23
Genes (25): MRPL14, POLR1C, RAB44, RANBP9, RAPGEF4, RBBP6, RBM24, RGL2, RGL3, RIMS1, RING1, RIOK1, RIPK1, RIPOR2, RIT1, RNF182, RNF39, RNF5, RNF8, RPL23A, RPL7L1, RPP21, RPP40, RPS10, RREB1

Column: 41598_2024_70235_MOESM1_ESM.pdf-96-RRP36
Genes (24): MRPS10, MRPS18B, RPS10, RRP36, RSPH9, RXRB, SCAND3, SCUBE3, SDHAF4, SERINC4, SERPINB1, SERPINB6, SERPINB9, SFI1, SKA2, SKIC2, SLC25A27, SLC25A53, SLC26A8, SLC29A1, SLC35B2, SLC35B3, SMAP1, SNRPC

Column: 41598_2024_70235_MOESM1_ESM.pdf-97-SAYSD1
Genes (22): AARS2, ALDH5A1, SERPINB6, SERPINB9, SMIM13, SNRNP48, SOX4, SPDEF, SRF, SRPK1, SRSF3, SSR1, STARD13, STK38, STMND1, STRA6, SUPT3H, SYNGAP1, TAF11, TAF8, VARS1, WHR1

Column: 41598_2024_70235_MOESM1_ESM.pdf-98-TAF8
Genes (23): FAS, TAF8, TAP1, TAP2, TAPBP, TBC1D7, TBCC, TCF19, TCP11, TDP2, TDRD6, TEAD3, TIGD1, TINAG, TJAP1, TMEM14A, TMEM14C, TMEM151B, TMEM63B, TNF, TNFRSF21, TNXB, TUBB2B

Column: 41598_2024_70235_MOESM1_ESM.pdf-99-TNR21
Genes (22): PTP4A1, TAPBPL, TDP2, TNXB, TOMM6, TPMT, TRAM2, TREM1, TREM2, TRERF1, TRIM15, TRIM26, TRIM27, TRIM38, TRIM39, TRIM40, TRIT1, TSBP1, TSPO2, TUBB4B, UBR2, USP49

Column: 41598_2024_70235_MOESM1_ESM.pdf-100-UCP4
Genes (23): ATP6V1G2, BLTP3A, RREB1, SCAND3, UNC5CL, UQCC2, VARS2, VEGFA, VPS52, VWA7, WDR46, WRNIP1, XIRP2, XPO5, YIPF3, ZAN, ZBTB12, ZBTB9, ZFAND3, ZKSCAN4, ZKSCAN8, ZNF165, ZNF311

Column: 41598_2024_70235_MOESM1_ESM.pdf-101-ZNF318
Genes (24): ABHD3, ADNP2, AFG3L2, ALDH2, POLR1H, ZNF184, ZNF24, ZNF318, ZNF322, ZNF367, ZNF383, ZNF391, ZNF397, ZNF451, ZNF618, ZNF709, ZNF76, ZNF883, ZSCAN12, ZSCAN16, ZSCAN23, ZSCAN26, ZSCAN31, ZSCAN9

Column: 41598_2024_70235_MOESM1_ESM.pdf-102-ANKRD12
Genes (25): ANKRD12, ANKRD29, APCDD1, AQP4, ARHGAP28, ARK2N, ASXL3, ATP5F1A, ATP8B1, ATP9B, B3GNT5, BCKDHA, BCL2, CABLES1, CABYR, CBL, CBLN2, CCBE1, CCDC68, CCDC74B, CD226, CDH2, CDH20, CDX2, CEP192

Column: 41598_2024_70235_MOESM1_ESM.pdf-103-CEP192
Genes (21): ARK2N, CEP192, CEP76, CFAP53, CHMP1B, CLIP1, CLUL1, CNDP2, COLEC12, CPA1, CPLX4, CTDP1, CTDSP1, CTIF, CXXC1, CYB5A, DGLUCY, DIPK1C, DLGAP1, DSC2, RBBP8

Column: 41598_2024_70235_MOESM1_ESM.pdf-104-DSC2
Genes (24): DSC3, DSEL, DSG1, DSG4, DTNA, DYM, DYNAP, EDEM3, ELAPOR1, ELP2, EMILIN2, ENOSF1, EPB41L3, EPG5, ERICH4, ESCO1, FBXO15, FHOD3, FOXJ2, GAREM1, GATA6, MIMS1, SACK1C, TAFA3

Column: 41598_2024_70235_MOESM1_ESM.pdf-105-GATA6
Genes (25): EIF5B, FECH, GATA6, GCSH, GNAL, GPR83, GREB1L, HAUS1, HDHD2, IFT80, IL27RA, IMPA2, IMPACT, INO80C, JAML, KCNG2, KCTD1, KDSR, KIAA1328, KRABD3, LAMA1, LAMA3, MTIF2, RELCH, TCF4

Column: 41598_2024_70235_MOESM1_ESM.pdf-106-LAMA3
Genes (21): C18orf54, L3MBTL4, LAMA3, LDOC1, LMAN1, LOXHD1, LPIN2, LRGUK, LRRC30, LY75, MAPK4, MAPRE2, MBD1, MBD2, MBP, ME2, METTL4, MEX3C, MIB1, RNMT, SLC67A2

Column: 41598_2024_70235_MOESM1_ESM.pdf-112-NOTHING
Genes (19): NPC1, NR0B2, NSRP1, NWD2, OBSCN, ONECUT2, OSBPL1A, PARD6G, PFKFB2, PHLPP1, PIAS2, PIGB, PIGN, PIK3C3, PLXNB2, PMAIP1, POLI, PPP4R1, SERPINB2

Column: 41598_2024_70235_MOESM1_ESM.pdf-113-PPIP2
Genes (22): PPP4R1, PRELID3A, PSMG2, PTGR3, PTPRC, PTPRM, RAB12, RAB31, RAD54B, RALBP1, RANBP10, RAPGEF4, RASD1, RBBP8, RBFA, RBP1, RC3H1, RIOK3, RIT2, RPL17, SLC66A2, THAP12

Column: 41598_2024_70235_MOESM1_ESM.pdf-114-RN152
Genes (25): ARK2C, ELAC1, RNF138, RNMT, ROCK1, RPRD1A, RPS24, RTTN, SCARB2, SEC11C, SEH1L, SERPINB7, SERPINB8, SETBP1, SIX1, SKA1, SLC39A6, SLC66A2, SLC6A16, SMAD2, SMAD4, SMAD7, SMCHD1, SNRPD1, ST8SIA5

Column: 41598_2024_70235_MOESM1_ESM.pdf-115-SMCHD1
Genes (21): SERPINB5, SERPINB7, SLC35D4, SNRPD1, SOCS6, SPIRE1, SS18, ST8SIA5, STARD6, STX8, SYNC, TAF4B, TARS3, TBCC, TBXAS1, TCF4, TGIF1, THOC1, TIGD1, TIMM21, YARS2

Column: 41598_2024_70235_MOESM1_ESM.pdf-116-TMX3
Genes (19): PTGR3, SLC14A1, TMX3, TNFRSF11A, TPGS2, TSHZ1, TTC39C, TUBB6, TWSG1, TXNL1, TXNL4A, TXNRD3, USP14, USP25, USP43, VAPA, VPS4B, WDR7, YES1

Column: 41598_2024_70235_MOESM1_ESM.pdf-117-ZBTB14
Genes (17): ABCC5, ABCF3, ABHD10, ABI3BP, ACAP2, ZBTB14, ZBTB7C, ZCCHC2, ZNF236, ZNF341, ZNF396, ZNF397, ZNF407, ZNF516, ZNF521, ZNF532, ZNF804A

Column: 41598_2024_70235_MOESM1_ESM.pdf-118-TNK2
Genes (22): ACTL6A, ADIPOQ, ADPRH, AGMAT, ALCAM, ALG3, ANKRD33, AP2M1, APOD, ARHGAP31, ARL13B, ARL6, ATG3, ATP11B, ATP13A3, ATP1A1, ATP6V1A, AVL9, B3GALNT1, BMAL2, EGR4, GRAMD1C

Column: 41598_2024_70235_MOESM1_ESM.pdf-119-B3GNT5
Genes (14): B3GNT5, B4GALT4, BBX, BCHE, BCL6, BNIP5, BOC, CBLB, CCDC14, CCDC191, CCDC39, CCDC50, CCDC80, CCL22

Column: 41598_2024_70235_MOESM1_ESM.pdf-120-CCNL1
Genes (26): BCHE, CCNL1, CD200, CD47, CD80, CD86, CDKN2AIP, CEP19, CEP70, CEP97, CFAP44, CFAP91, CHRD, CIP2A, CLCN2, CLDN1, CLDN11, CLDND1, CLHC1, CMSS1, COL8A1, COMMD5, COMMD9, COX17, CPN2, CRYBG3

Column: 41598_2024_70235_MOESM1_ESM.pdf-121-CRYBG3
Genes (22): CTAGE9, DCBLD2, DCUN1D1, DGKG, DHODH, DLG1, DLGAP4, DNAJB11, DNAJC19, DRC9, DVL3, DYM, DYNLT2B, DZIP3, EAF2, ECE2, ECT2, EEF1AKMT4, EHHADH, EIF2B5, POLQ, SLC49A4

Column: 41598_2024_70235_MOESM1_ESM.pdf-122-EIF2B5
Genes (16): EIF4A2, EIF4G1, EIF5A2, EPHA6, EPHB3, ETV5, FAM131A, FAM162A, FBXO45, FGF12, FILIP1L, FNDC3B, FXR1, FYTTD1, GAB1, MINDY4

Column: 41598_2024_70235_MOESM1_ESM.pdf-123-GALNT7
Genes (24): CPOX, EIF4A2, EIF5A2, GALNT7, GFM1, GHSR, GMNC, GNB4, GOLGB1, GOLIM4, GSK3B, GTF2E1, GTF3C2, GTPBP8, HACD2, HEG1, HES1, HGD, HHLA2, HRG, HSPBAP1, IFT57, IFT80, RRAGC

Column: 41598_2024_70235_MOESM1_ESM.pdf-124-IFT80
Genes (22): IFT80, IGF2BP2, IGSF11, IGSF21, IL1RAP, ILDR1, IMPG2, IQCB1, IVD, KALRN, KCNAB1, KCNMB3, KITLG, KLHL24, KLRK1, KPNA1, KPNA4, LIPH, LMLN, NFKBIZ, PPP1R2, PRKCI

Column: 41598_2024_70235_MOESM1_ESM.pdf-125-LMLN
Genes (26): ABCC5, LNP1, LPP, LRCH3, LRRC58, LRTM2, LSAMP, LSG1, LXN, LY75, MAP3K13, MB21D2, MCCC1, MCF2L, MECOM, MEGF8, MEPE, MFN1, MFSD1, MIX23, MLF1, MRPS5, MYLK, MYNN, RIOX2, VEPH1

Column: 41598_2024_70235_MOESM1_ESM.pdf-130-NOTHING
Genes (10): CD200, NSUN3, NUMB, NXPE3, OPA1, OSBPL11, OTOGL, P3H2, PADI2, PAK2

Column: 41598_2024_70235_MOESM1_ESM.pdf-131-PAK2
Genes (20): PARL, PARP14, PARP15, PARP9, PCMT1, PCNP, PCYT1A, PDCD10, PDIA5, PEX5L, PHC3, PHLDB2, PIGX, PIGZ, PIK3CA, PKD1L1, PLCXD2, PLD1, POGLUT1, TIPARP

Column: 41598_2024_70235_MOESM1_ESM.pdf-132-POGLUT1
Genes (29): ARHGAP31, MRPL47, POLR2H, POPDC2, PPP1R2, PRKCI, PROS1, PSMD2, PTCH2, PTX3, QTRT2, RABL3, RIOX2, RNF168, RNF225, RPL22L1, RPL24, RPL35A, RPL39, RPS27A, RSRC1, RTP2, RUBCN, SCHIP1, SEC22A, SLC12A8, SLC15A2, SLC66A1, SLC7A14

Column: 41598_2024_70235_MOESM1_ESM.pdf-133-SEC62
Genes (25): ABI3BP, DYNLT2B, GTF2E1, SEMA5B, SENP2, SENP5, SENP7, SFI1, SGSM1, SKIL, SLC25A17, SLC35A5, SMC4, SMKR1, SMS, SPICE1, ST3GAL6, ST6GAL1, STK24, STX19, STXBP5L, SULT6B1, SUZ12, TBC1D23, TBCCD1

Column: 41598_2024_70235_MOESM1_ESM.pdf-134-TCTEX1D2
Genes (15): DNAJC19, TFAP4, TFG, TFRC, TGIF2, TIGD1, TIGIT, TIMMDC1, TIPARP, TMEM207, TMEM39A, TMEM41A, TMEM45A, TNIK, TNK2

Column: 41598_2024_70235_MOESM1_ESM.pdf-135-TNK2
Genes (25): ATP6V1A, C3orf52, TNK2, TOMM70, TPO, TPR, TPRG1, TRA2B, TRANK1, TRIM59, TRMT10C, TTC14, UBXN7, UCHL3, UMPS, UPK1B, USF3, USP13, UTS2B, VPS8, WDR53, WDR5B, WDR73, WFDC1, YEATS2

Column: 41598_2024_70235_MOESM1_ESM.pdf-136-YEATS2
Genes (27): AARSD1, AATF, ABCA5, ABCA6, ABCA9, ABHD15, ABR, ACADVL, ACAP1, ACHE, ACOX1, ACSF2, ACTG1, ADORA2B, NT5C3B, SERPINF2, YEATS2, YWHAE, ZBBX, ZBTB11, ZDHHC23, ZKSCAN8, ZMAT3, ZNF148, ZNF318, ZNF518A, ZNF639

Column: 41598_2024_70235_MOESM1_ESM.pdf-137-ACTG1
Genes (32): ADAM11, ADAP2, ADORA2B, ADPRM, AIPL1, AKAP1, AKAP10, ALDH3A2, ALKBH5, AMZ2, ANAPC11, ANKFN1, ANKFY1, ANKRD13B, ANKRD40, AOC1, AOC2, AOC3, APPBP2, ARF4, ARHGAP44, ARHGDIA, ARHGEF15, ARL16, ARL4D, ARL5C, ARMC7, ARRB2, BMAL2, FDXR, MLLT6, NAGLU

Column: 41598_2024_70235_MOESM1_ESM.pdf-138-ARSG
Genes (30): ASPSCR1, ATAD5, ATP1B2, ATP2A3, ATP5MC1, ATP5PD, ATPAF2, ATXN7L3, AURKB, AXIN2, B3GNT5, B4GALNT2, B9D1, BAHCC1, BAIAP2, BCAS3, BCL6B, BECN1, BIRC5, BLMH, BORCS6, BPTF, BRCA1, C1QBP, C1QTNF1, CDC42EP4, CEP295NL, QTGAL, TNFAIP1, TSPOAP1

Column: 41598_2024_70235_MOESM1_ESM.pdf-139-CACNA1G
Genes (32): CA10, CACNA1G, CACNB1, CACNG4, CALCOCO2, CAMKK1, CAMTA2, CANT1, CARD14, CASC3, CAVIN1, CBX1, CBX2, CBX8, CCDC137, CCDC180, CCDC200, CCDC40, CCDC43, CCDC57, CCL13, CCL2, CCL3, CCL4, CCL8, CCR7, CD68, CDC27, CDC6, CDK12, CPD, DNAAF19

Column: 41598_2024_70235_MOESM1_ESM.pdf-140-CDK3
Genes (28): CAMTA2, CD300LF, CDR2L, CENPV, CENPX, CEP112, CEP131, CEP95, CFAP52, CHAD, CHD3, CHMP6, CISD3, CLDN7, CLTC, CLUH, CNP, CNTNAP1, CNTROB, COA3, COASY, COG1, COIL, COL1A1, COPZ2, CORO6, CTDNEP1, PDE6G

Column: 41598_2024_70235_MOESM1_ESM.pdf-141-COX10
Genes (28): CASKIN2, CEP131, COX10, COX11, CRK, CRLF3, CSF3, CSN3, CSNK1D, CTC1, CTNS, CWC25, CXCL16, CYB561, CYBC1, CYGB, DCAF7, DCAKD, DDX5, DERL2, DGKE, DHRS11, DHRS13, GJC1, GPS1, HSD17B1, MTNAP1, SPECC1

Column: 41598_2024_70235_MOESM1_ESM.pdf-142-DHX33
Genes (26): DHRS7B, DHX40, DHX58, DHX8, DLG4, DNAH2, DNAH9, DNAI2, DNAJC7, DOC2B, DPH1, DRC3, DRG2, DUS1L, DUS3L, DUSP14, DVL2, EFCAB13, EFCAB5, EIF1, ELAC2, ELP5, EMC6, EME1, LIG3, SLC25A10

Column: 41598_2024_70235_MOESM1_ESM.pdf-143-ENGASE
Genes (24): ENDOV, ENO3, ENPP7, EPN2, EPN3, ERAL1, ERBB2, ERN1, ETAA1, ETV4, EVPL, EXOC7, EZH1, FADS6, FAM171A2, FAM222B, FASN, FBXW10, FKBP10, FLCN, FLII, FLOT2, PIMREG, SACK1G

Column: 41598_2024_70235_MOESM1_ESM.pdf-144-FMNL1
Genes (32): FBXL20, FN3K, FOXJ1, FOXK2, FSCN2, FXR2, FZD2, G6PC3, GAA, GABARAP, GALK1, GALR2, GAS7, GEMIN4, GFAP, GGNBP2, GGT6, GHDC, GID4, GIP, GIT1, GLDC, GLOD4, GLRA2, GNA13, GOSR1, GOSR2, GP1BA, GPR179, GRAP2, SHMT1, SLC2A4

Column: 41598_2024_70235_MOESM1_ESM.pdf-145-GRB2
Genes (27): GRB2, GRIN2C, GRN, GSDMB, HAP1, HEATR6, HELZ, HEXD, HEXIM2, HGS, HIC1, HID1, HLF, HNF1B, HOXB1, HOXB2, HROB, HS3ST3B1, HSF5, HSPB9, IFI35, IFT20, IGFBP4, IL17RA, INPP5K, MRPL58, PSMC3IP

Column: 41598_2024_70235_MOESM1_ESM.pdf-146-INTS2
Genes (29): AFMID, BLTP2, INTS2, ITGA2B, ITGA3, ITGAE, ITGB3, JMJD6, JPT1, KANSL1, KAT2A, KAT7, KCNH4, KCNH6, KCNJ2, KCTD11, KCTD2, KIAA0753, KIF18B, KIF19, KIF1C, KLHL11, KRT14, KRT17, KRT19, NKIRAS2, PRKAR1A, PRKCA, SPAG9

Column: 41598_2024_70235_MOESM1_ESM.pdf-147-KPRA
Genes (28): GAA, KRABD2, KRI1, KRTAP4-7, LASP1, LGALS3BP, LHX1, LIAT1, LIMD2, LLGL1, LLGL2, LMTK1, LRRC37A2, LRRC45, LRRC46, LRRC59, LRRC75A, LSM12, LUC7L2, MAP2K4, MAP3K14, MAPK7, MYBBP1A, NAA38, PRPSAP2, RPS6KB1, SLC25A11, SLC47A1

Column: 41598_2024_70235_MOESM1_ESM.pdf-148-MBTD1
Genes (28): MBTD1, MED1, MED11, MED13, MED24, MED31, MED9, MEIOC, METRNL, METTL1, METTL16, METTL2A, MFAP4, MFSD11, MFSD6L, MIEF2, MIEN1, MIF4GD, MINK1, MIS12, MKS1, MLLT6, MLX, MMP28, MNT, RANGRF, RHOT1, SLC16A3

Column: 41598_2024_70235_MOESM1_ESM.pdf-149-MAP2K6
Genes (27): ABCC3, KGD4, MPP2, MPP3, MPRIP, MRC2, MRM1, MRM3, MSI2, MSL1, MTMR4, MYCBPAP, MYH1, MYH10, MYH13, MYL4, MYO15A, MYO15B, MYO18A, MYO19, MYO1C, MYO1D, MYOCD, NAGS, NAT9, NATD1, NBR1

Column: 41598_2024_70235_MOESM1_ESM.pdf-150-NBR1
Genes (19): CYB5D2, NBR1, NCBP3, NCOR1, NDEL1, NDUFAF8, NEK8, NEURL4, NF1, NFE2L1, NIT1, NLE1, NLGN2, NLK, NLRP1, NME2, NMT1, NOL11, NOS2

Column: 41598_2024_70235_MOESM1_ESM.pdf-153-NSRP1
Genes (29): HCRT, MMD, NT5C, NT5M, NUFIP2, NUP85, NUP88, NXN, NXPH3, ODAD4, ORMDL3, OTOP2, P2RX5, P4HB, PAFAH1B1, PCGF2, PCYT2, PDK2, PECAM1, PEDS1, PELP1, PEMT, PER1, PEX12, PEX3, PFAS, SLC46A1, TP53, TP53I13
